Gene lists read by software from the paper's tables and supplementary files (Rummagene). Names were converted to human gene symbols, whatever the organism studied; row order is not kept.

Genes (10): CCND1 DYRK1A EGFR FGF19 FGF3 FGF4 IRAK2 LRP1B NSD2 TP53
Column: NIHMS1622510-supplement-STables.docx-1-Gene
Caption: therapy and analyzed by the study genomic tumor board. Sequencing statistics are shown in **Supplemental Table 1**

Paper: PMC7513310
